Source: Rummagene, which extracts columns of genes from supplementary tables. Genes are given as human symbols even where the study used another organism, and not in the table's order.

Genes (15): FCGRT CLPTM1 MAP3K11 MAP3K4 AGBL5 SH2B3 PARPBP APOB GCK JAML HAGHL GPSM3 AGER SMIM29 CCR2
Column: main.nxml-Table_1-

Paper: PMC12903449
